Paper: PMC5665647
Source: Rummagene, which extracts columns of genes from supplementary tables. Genes are given as human symbols even where the study used another organism, and not in the table's order.

Column: elife-28366-fig6-data3.xlsx-Sheet1-Correlation_of_hGPR137_Short_with_Wnt_target_genes
Caption: Wnt target genes, suggesting a similar signaling downstream of GPR137 in humans and mice (**Figure 6—source data 3**)  Correlation of hGPR137_Short with Wnt target genes
Genes (19): ADAM10, ASCL2, ATOH1, AXIN2, DNMT1, EFNB1, EPHB2, EPHB3, FSCN1, HES1, HNF1A, JUN, LGR5, MMP14, MYB, MYC, S100A4, SOX9, SRSF3
